Paper: PMC9732717
Source: Rummagene, which extracts columns of genes from supplementary tables. Genes are given as human symbols even where the study used another organism, and not in the table's order.

Column: DataSheet_1.docx-0-Gene_id
Caption: Click here for additional data file
Genes (321): ADAM28 ADAR ADM AGRN AKAP7 ALPL AMIGO2 ANGPT1 APOBEC3B AREG ARHGAP8 ARID5A ARL4C ASB9 ASPHD2 ATAD1 ATF3 ATP10D B2M BATF2 BCL2L14 BIRC3 BRCA1 BST2 BTC C1R C1S C2 C2CD3 C3 CACNG7 CADPS2 CAMK2D CASP10 CASP7 CASZ1 CCL2 CCL4 CCL5 CD274 CD40 CD86 CDHR4 CEBPB CFI CHAC1 CHMP7 CIITA CLIC5 CLMP CMTR1 CNP COBLL1 CPNE8 CSF1 CTSS CXCL10 CXCL11 CXCL2 CXCL8 CYP4V2 DAPP1 DAXX DDIT4 DDX60 DHX58 DTX3L DUSP1 DUSP10 DUSP4 DUSP6 E2F2 EDNRA EHD4 EHF EIF2AK2 ENPP3 ENPP4 ENTPD4 EPCAM EPPK1 EPSTI1 ERAP1 ERAP2 EREG ERRFI1 ESM1 ETV5 ETV6 ETV7 FBXO39 FOLR1 FOXS1 FRY FUNDC1 GBP1 GBP2 GDF15 GGN GJD3 GM2A GMPR GNG11 GPR155 GUCA1A HECA HERC5 HERC6 HES4 HES7 HFE HHLA2 HS3ST1 IDO1 IFI30 IFI35 IFI44 IFI44L IFI6 IFIH1 IFIT1 IFIT2 IFIT3 IFITM1 IFITM3 IL12RB1 IL15RA IL6 IL7 INHBE IRF1 IRF2 IRF7 IRF9 IRS1 ISG15 ISG20 JUNB KCNAB2 KHNYN KIAA0040 KLF4 KLF8 LBH LGALS3BP LGALS8 LGALS9 LMO2 LRRN4CL LY6D MARCKSL1 MAST3 MFSD12 MGAM2 MMD2 MORC3 MOV10 MUC4 MX1 MX2 MXD1 MYO1G N4BP1 NAMPT NEMP2 NEURL3 NFATC4 NFIL3 NLRC5 NMI NOS2 NRAP NUB1 NUPR1 NXPE3 OAS1 OAS2 OASL OGFR OLR1 PAQR8 PARP10 PARP11 PARP12 PARP14 PARP3 PARP9 PDCD1 PDE12 PDK2 PDP1 PI4K2B PIEZO2 PIGR PIK3AP1 PITX3 PLAC8 PLAU PLEKHA4 PLEKHA7 PLEKHN1 PLSCR1 PMAIP1 PML PNRC1 PPM1K PPP1R1B PPP4R4 PRDM1 PRICKLE1 PRKD2 PROKR2 PRRG1 PRRG4 PSMB10 PSMB8 PSMB9 PSME1 PSME2 PSMF1 PTK2B PXK RCAN1 REC8 RFX5 RGL1 RHBDD1 RHEBL1 RIGI RNASEL RNASET2 RND1 RNF24 RSAD2 RTP4 S100A14 SAT1 SDS SEMA4B SEMA4C SERPINB1 SERPING1 SESN2 SETX SH2B3 SIGIRR SLC15A3 SLC25A28 SLC2A12 SLC2A5 SLC2A6 SLC41A2 SLC5A3 SLC6A9 SLC7A9 SLFN11 SMCHD1 SNAPC1 SNX10 SOCS1 SOX9 SP110 SP140 SPATA13 SPRED3 SRPX2 STAT1 STAT2 STING1 STN1 TACSTD2 TAGAP TAP1 TAP2 TAPBP TAPBPL TBC1D30 TCIRG1 TCP11L2 TDRD7 TENT5A TMEM106A TMEM140 TMEM229B TMEM268 TMEM45B TMTC1 TNFAIP3 TNFSF10 TNFSF13B TNFSF9 TOR3A TRANK1 TRIB3 TRIM14 TRIM21 TRIM25 TRIM26 TRIM38 TRIM39 TXNIP UBA7 UBD UBE2L6 USP18 VEGFA VWA5A WARS1 WDFY4 WDR76 XKR9 YPEL2 YPEL5 ZBP1 ZBTB5 ZC3HAV1 ZCWPW1 ZFP36 ZFP36L1 ZNF618 ZNFX1
